Paper: PMC9105091
Gene lists read by software from the paper's tables and supplementary files (Rummagene). Names were converted to human gene symbols, whatever the organism studied; row order is not kept.

Column: ijerph-19-05104.nxml--Gene_s
Caption: 14 (74%) appeared to be hypomethylated among breast cancer samples compared to healthy controls (**Table 5**)  Methylation status of differentially expressed known tumor suppressor genes in the WTC-exposed (WTC EHC) breast cancer cases compared to WTC EHC cancer-free womenBCL11BCBFA2T3EXT1EXT2MAP2K4MEN1NF1NOTCH1NPM1NR4A3NUP98PMS2RB1RUNX1SMARCA4STK11SUFUTSC2WT1
Genes (13): ACVR1B, DGKA, FBXO11, GPRIN3, IFT74, NCKIPSD, NRP2, OCM, RIN3, TBC1D24, TENM4, TIMM23B, WDR90
